Gene lists read by software from the paper's tables and supplementary files (Rummagene). Names were converted to human gene symbols, whatever the organism studied; row order is not kept.

Genes (5): CD8A, CD27, CD14, CD4, CD19
Column: supp_gr.179770.114_Supplemental_Material.doc-6-Antibody
Caption: Supplemental Material

Paper: PMC4315296
